Source: Rummagene, which extracts columns of genes from supplementary tables. Genes are given as human symbols even where the study used another organism, and not in the table's order.

Genes (20): ABCD1, ALDH3A2, ARSA, ASPA, CSF1R, CYP27A1, DARS2, EARS2, GALC, GBE1, GFAP, GJA1, GJC2, HSD17B4, LMNB1, PLP1, SLC17A5, SOX10, SUMF1, TUBB4A
Column: v1.xml-TABLE_1-Gene

Genes (16): ABCD1, ACOX1, ALDH3A2, ARSA, ASPA, CYP27A1, EIF2B5, GALC, GBE1, HSD17B4, MLC1, PEX1, PEX2, PEX7, SLC17A5, SUMF1
Column: v1.xml-TABLE_2-Gene

Genes (15): ADAR, EIF2B1, EIF2B2, EIF2B3, EIF2B4, EIF2B5, IFIH1, POLR1C, POLR3A, POLR3B, RNASEH2A, RNASEH2B, RNASEH2C, SAMHD1, TREX1
Column: v1.xml-TABLE_3-Gene

Paper: PMC11348680
